Paper: PMC9384983
Gene lists read by software from the paper's tables and supplementary files (Rummagene). Names were converted to human gene symbols, whatever the organism studied; row order is not kept.

Column: pone.0272819.pdf-0-Primer_Name
Genes (13): B4GALT1 CNR2 CSN2 FAAH FABP4 FASN HK2 LALBA LPL NAPEPLD PLIN2 RPL8 SLC2A1
